Paper: PMC6877478
Source: Rummagene, which extracts columns of genes from supplementary tables. Genes are given as human symbols even where the study used another organism, and not in the table's order.

Column: Table_1.DOCX-0-Soil_samples
Caption: replanted with Mentha (third plantation) that were harvested in the month of October (see **Supplementary Material**)  Click here for additional data file
Genes (7): MAP1B MAP1S MAP2 MAP4 MAP6 MAP7 MAP9
